Gene lists read by software from the paper's tables and supplementary files (Rummagene). Names were converted to human gene symbols, whatever the organism studied; row order is not kept.

Genes (48): DGKE PLA1A TRPV4 PLAAT5 ABHD12 PAM TRPV1 ALOX15B NAPEPLD PPARA PTGES GDPD1 GDE1 PLCB1 NAAA GPR55 ABHD4 GLYATL3 TRPV2 TRPA1 ABHD6 PTPN22 MOGAT1 PLA2G4E ALOX15 ALOX12 GPR18 AKR1B1 PRXL2B PLA2G5 TRPM8 ENPP2 PPT1 AGK CES1 PTGS2 CNR2 PPARG PLA2G10 GPR119 ABHD16A FAAH MGLL ADGRF1 CNR1 PTGFR FAAH2 DAGLB
Column: mmc1.docx-1-eCBOME

Paper: PMC10955212
